Paper: PMC12041255 (part 1 of 2)
Gene lists read by software from the paper's tables and supplementary files (Rummagene). Names were converted to human gene symbols, whatever the organism studied; row order is not kept.

Column: 41467_2025_59308_MOESM1_ESM.pdf-10-Unnamed_0
Genes (6): CRTAM, SELL, CXCR3, CXCR6, CCR6, CCR7

Column: 41467_2025_59308_MOESM7_ESM.xlsx-5_1_Fig_3A_Fig_S6_S9-Unnamed_5
Genes (1417): LRRC46, FBXO2, PGCKA1, CFAP36, PREP, PGM2, RINL, YAP1, COX6C, MIX23, TSR3, ELL, GLA, ADAM8, ORC6, CASZ1, TBC1D14, SHF, NID2, PSMA2, TTYH2, DNAH2, SPC25, RMI2, RABGEF1, KRCC1, INHBB, FLI1, NDUFS5, FBXO4, ARB2A, IKBIP, GSTO2, NENF, PSMB3, VANGL1, MTHFR, GGT7, ARFGEF3, RPL7, ZNF747, COL7A1, CDCA5, NRIP3, MOB3C, PNRC2, PRKCD, PEX7, EEF1AKMT2, COMMD6, UNG, H2AC7, RAB9A, ASL, LAX1, TRABD, CORO7, PTGES, OASL, ANKH, RPL35, PLK4, PACSIN3, TMPRSS13, TRIM69, NAV2, KIF2C, PSME2, ACIN1, QRICH1, RPUSD2, TROAP, RSPH3, PPIAL4C, IL32, NEDD8, MEX3A, CABLES2, PARP11, MRPS10, IQGAP3, PRR5, SRP19, ZNF443, PLK3, KNDC1, PFDN5, MDGA1, IRX3, GATAD1, C1QBP, GZF1, RBFOX3, CLIC6, TTC9C, FGFRL1, BOLA2B, PPIB, LMNTD2, PWP1, MPDZ, BIRC5, TSLIG1, ZMAT5, PLGLB2, NOP2, PPIC, PMEPA1, PPP1R7, DKK2, NAALADL2, SQOR, TSC22D2, COPA, ATF6, TTYH1, NDUFB7, COL4A5, RPL15, XPA, PRC1, KCNAB2, PINLYP, VRK2, ARPC3, MRPS33, ARHGEF39, RGPD5, BORCS7, TMEM126B, JAG2, UAP1L1, CASP1, LLPH, CRIM1, CKMT1A, MRPL41, NUPR1, EFR3B, ABCA3, GFM2, PBX1, NOL3, ANAPC10, KCNA3, NCAM2, IER5L, SPINK5, SSH1, ACTN3, RPL31, HSPD1, NKD1, CD48, PEX2, EVPL, RPL30, SLC6A6, CCL4L2, TDRKH, ZRSR2, PEX13, ENC1, C11orf58, CNIH1, POLDIP3, ARID5A, TMEM219, SIAH3, POLQ, ARHGAP18, FAM114A2, NCKAP5L, DYNC1LI1, SETD3, GNL2, NME1-NME2, EIF2S2, ATPAF1, IPCEF1, ORC1, PIF1, NOTCH1, CCDC6, SEZ6L2, BRK1, TMEM208, NDUFB8, DEPDC1, TUBG1, PDE4DIP, GREB1, RAG1, MYO1F, SNAPIN, FOSL1, COX14, ACE, GDI2, SKIC8, LSM8, GNA11, CKMT1B, DTD2, ATP5MJ, NUP58, PYURF, ACOT1, VPS18, ZNF791, ULK1, RPA3, NEIL3, PHB1, CTSC, DAPK2, PEAK3, OAS1, SRI, PRDM1, GALK1, TRIT1, VPS13C, CCR5, BUB1B, SRP9, DNAJA1, PDGFRB, STX1A, SERTAD4, WWC1, ATXN2L, MRPL58, CKLF-CMTM1, SGSM2, GRAMD2B, HSPA4L, COX4I1, COG6, C2CD4D, DDX50, MAGT1, MRNIP, NOSIP, ELOB, LAT2, LMNA, KIF11, GTF3C6, SEMA4B, GINS2, RPS18, TIMM10, NPEPL1, NPIPB4, NDUFA11, PTPN3, CHURC1-FNTB, CIITA, NACAD, CYGB, TXNIP, PIP5KL1, ARID3A, PSTK, GIMAP1, FBRS, HDHD2, LMLN, HOPX, FN3K, ATIC, DAD1, APEX1, DDX39A, ATAD2, OTUB2, CANX, H2BC18, IFNGR1, SRP14, NDUFB9, POLR3D, ZNF256, LSMEM1, GPATCH4, CDH26, SETD1B, WDR46, EIF4A1, PRKCH, CORO1B, APBB2, SPA17, MRPL3, CCDC9B, FAM229A, PRELID1, PTPN21, ETS1, PRR15L, NSA2, RIBC2, TMED9, PEPD, DNMBP, TULP2, TUBA1A, EBAG9, CCDC51, AP1M2, SLC9A3, ZNF746, YBX2, SLC66A1, KLF16, CTSV, GGCX, PLEKHB2, EPS8L1, FKBP4, PXMP4, NDUFB2, CALML4, GPR171, PRPS1, SOD3, PARK7, TRIR, MEGF6, PHLDB2, PHF6, BCCIP, SYCP2, CDC26, RAD54B, TMEM14B, TLE1, MYEF2, CD40LG, CACNG4, FKBP5, SMURF1, EXO1, NPIPB6, ABCC11, OPHN1, INPP5J, SNRPG, RPL22, CMSS1, PRR5-ARHGAP8, PHGDH, TENM2, FBXO48, ANKRD9, ZBTB16, SOX12, TNFAIP8, RACGAP1, DNAJB6, MUC12, TSPAN13, KAZALD1, MCM4, HFE, SDHAF3, MTSS1, TMEM243, COX16, PKDREJ, FAM168A, CSNK1G2, JADE3, CCDC28A, SAP130, BEX5, CPAMD8, ENO1, PSMB9, NME2, ST6GALNAC2, RPL17-C18orf32, CX3CR1, NHP2, TTLL7, MRPS21, EPM2AIP1, RPS19BP1, CISD3, CLN8, ANAPC16, ARPIN, ATP5ME, FRA10AC1, ALG5, RASD2, PYGM, SRRM2, STMND1, PGM2L1, FKTN, TMA7, PHACTR2, ORC5, THNSL2, DYNLT4, ABCA12, PLCB2, METRNL, NLRP1, MSRB1, FSCN1, LINGO3, LONRF2, VAMP8, RRS1, KLRG1, ZNG1A, ZNF165, IRX5, SSBP1, FAM32A, POU6F1, ENTPD2, PLEKHA2, TAS1R1, ATP6V0E1, RIPOR1, IL26, ALDH3B2, GOLGA8O, HIC2, SAYSD1, NUDT1, MFSD11, UBL7, KLHL7, RPL34, NDUFAF4, ZNF432, TEDC1, COX7C, OPRM1, PSMA6, TPD52, PRF1, TMEM120B, YIPF5, MAGOHB, GAREM1, TMCO1, NCBP2AS2, PPID, MRPL33, C6orf141, ERH, GTF2A2, NUDT19, EHD4, RECQL, S100PBP, KLF12, MKI67, HMGN1, RHOB, FRMD4B, PROCA1, LGALS9, EVI2A, RPS24, ELAC1, MT1F, COX5B, SLC9A1, SREBF1, CAP1, SLC25A44, BCL7C, COMMD8, DCTPP1, EPHA1, GET4, RNF115, PAK4, SHQ1, DMAC1, TCP11L2, ZNF235, LDLRAD4, ITGB3BP, FZR1, METTL9, PROX2, INPPL1, D2HGDH, SIGIRR, FUNDC2, MYL12A, C9orf152, CACNA1I, CNBP, AZU1, SAXO6, ABCF1, ERICH6B, TRIM24, FKBP10, PRR36, DLGAP4, PNP, TIMELESS, RRAS2, LXN, PDXK, CAP2, TOMM5, ZNF22, DEK, SAPCD2, SLC10A1, ATXN7L2, RPL5, TERF2IP, NHSL3, KIAA1143, TXNL4A, BST2, ARL6IP4, IKZF2, BBS7, JMJD8, EIF2B3, ATP5MK, KARS1, PJA1, SIRT2, SPAG7, CNIH2, TRAPPC6A, CFAP70, PLXDC1, BTBD10, NPM1, MRPS23, BOLA3, NAALAD2, RLIM, FNIP1, SPCS1, SYNJ2BP-COX16, PLCH2, UBE2V2, HDAC2, TBC1D30, TMED10, SLA, ATP5MF, MRPL30, SKIL, OLA1, ANP32E, HMCES, SLC40A1, C11orf98, SNRPC, TMEM132A, MAT2A, ZBTB43, LRRC8D, VLDLR, AR, RALGDS, HLA-DMB, ZNF782, NEK2, ARHGEF10, PAQR8, NEU1, WDSUB1, EMC4, NDUFA5, PTK2, SQSTM1, NRIP2, SHCBP1, RNF19A, KLRG2, RANBP1, RPL37, NRL, MTMR6, TOM1, TMEM218, CYP1B1, TET1, HMGCS1, DLGAP5, IL23R, LMCD1, IFIT2, KIF4A, GARRE1, POU2F1, AJUBA, ATXN10, CARD16, SSNA1, TTC21A, CMTM7, NUDCD1, SLC4A10, AFF4, SYT8, MAPK8IP1, PLEKHD1, GLDC, GSTZ1, TRAM1, RPL14, CHD5, KIFC2, TMED2, SRCIN1, RPL27, LMO4, SHLD1, ATP5PF, DEDD2, ITPRIPL1, TPX2, SIT1, CYB5R5, MED15, SESN1, TRIM72, GNL1, B3GALT2, ENPP5, RPL19, LRRN2, KIAA1549, CTU2, FBL, MYH3, DBR1, SEMA3C, APRT, ATP5F1A, WTIP, PRRG4, PSMD10, CCR9, MYCBP2, KCNQ1, TLE3, SPATA31G1, FBRSL1, PCDHA5, DNAJC19, SAMD4A, NECTIN3, EEF1E1, SELENOH, TOGARAM2, SIK3, TNFRSF10B, SPTBN2, SNX32, PRLR, RFX1, GGH, VTA1, GOLGA8R, DCP1A, SCARA3, PIP4K2A, SKOR1, IST1, SDE2, LSM1, ITPKB, PHF8, PLEKHG4B, ACADVL, SP140, HNRNPH1, AIP, SERF1A, ECT2, RPL36A, NEBL, XAF1, SHANK2, NDFIP1, KIF20B, SCOC, MOK, COPS4, THOC7, DRC8, RPAP3, RANBP2, PLEKHG2, NLGN2, CD44, AGMAT, ANP32A, CDKN3, TSPYL5, GOLGA8N, GGA2, IL18R1, GPR18, MROH1, GLB1L2, IKZF1, TMEM45B, GOLGA6L4, STC2, TMEM101, KLHL18, ANAPC15, SYT7, PLS3, NCR3, CNN3, UBE2C, EZH2, HSP90AB1, MCM10, PTGER3, NPM3, UNC5CL, KIF14, PROSER3, LTB, ARSD, SMIM11, OCIAD1, EDF1, CCND3, MTM1, IFFO1, TMSB10, TTC39A, FAM167A, IER3IP1, SERF2, HSF4, FARSA, OST4, NDUFAB1, EIF3M, MAP3K2, CETN2, RIOK3, BTF3L4, DMD, UBC, TMEM255A, GFM1, COL4A3, ZSCAN18, TUBA4B, ACP1, XRCC5, GRHL2, CELF2, TNNT1, DUSP12, C11orf52, FSBP, FAM111B, MTCL2, GABPA, SCML4, CTRC, NLRP3, HNRNPA3, SPRY1, RPS17, GIMAP2, ATP5PB, ANXA9, MARVELD3, ITGA10, CA12, RPL36A-HNRNPH2, ABCE1, GOLGA8A, VBP1, FAM131B, MADD, JPH1, XRCC6, PLCD1, IQANK1, NICN1, BMP8B, KCTD6, RHBDF2, NUCB2, SMC4, PML, KNL1, CCNK, BCL2, VEPH1, DNAJC15, LZTFL1, ADAM10, ATP5MG, YES1, FOXP4, CEL, CRABP2, HSPA8, YWHAE, RUMY4, DYNC2H1, TUBA1C, RUNX2, PPCDC, RNF168, NUSAP1, HSPH1, TPPP, OSBPL5, SUMO1, ANO1, TPD52L1, IFI44, ANKRD13D, RPS25, PEAK1, RBM24, BNIPL, GSR, RFFL, TRAT1, CACNA1C, VDAC3, CCNB1, NDUFA13, LY6E, CD2, CCNB2, ZNF583, POMC, POM121, WNT10B, SSR4, GHR, CCNG2, YWHAG, CCL3L3, AHNAK2, SNRPD2, TRIM26, B2M, GZMA, OSTC, EIF5, SYF2, CASTOR1, CBX2, HUNK, C17orf75, CKLF, TTLL3, CA11, POFUT2, ABR, PLEKHH3, TPM3, OXCT1, SDF2L1, UQCRB, PTPRCAP, PYCR1, TRAK2, VWA1, HNRNPA1, THSD4, MYORG, RELL1, MCMDC2, TGFBR2, SS18L2, BOLA2, KRT80, TNFSF13B, IQSEC1, FYTTD1, AHI1, TRPC4AP, ELK3, PCNX4, CERS6, GADD45GIP1, ARHGAP9, ATG2A, ZNFX1, SERINC2, CHERP, WDR12, MED26, ARMC6, DARS1, NUDT5, POLR2F, TMEM139, LRTOMT, FJX1, RPL37A, SMIM26, PHTF2, EOMES, COX7A2L, HSP90AA1, ATXN7, CLNS1A, RERG, PSME1, NXF1, RPL12, ABCG1, EFHD1, SNIP1, LSM6, CPS1, POLR3C, NPIPB3, UBASH3B, GGPS1, NDUFB6, FGF22, RGPD1, CIDEB, ZNF451, UMAD1, MSH2, FOXA1, SPTAN1, ANLN, PXDN, EFCAB14, ABL1, LURAP1L, EGR1, MRPL48, CETN3, DTX2, GRIN1, BCAP31, JTB, RASGRF1, SLC5A10, RRP12, HIKESHI, MIDN, SVIP, EMP2, MAP2K3, SLC1A2, GTPBP1, RPF2, UQCRH, HR, RPN1, ZNF181, RPL36AL, CMPK1, TCP1, IGSF3, ARHGAP45, CEP55, TMBIM1, TARS3, ZNF675, RAP1A, POLR2L, ATP5F1E, NDUFA7, SDHAF4, CHMP5, UGP2, CELSR3, TBCA, ADSL, KDM7A, TMT1A, ITGA5, ELOVL6, RWDD4, PALB2, UXT, CIT, HAUS1, LAMA2, GPRASP2, NDUFA8, MEF2D, DNAJA4, TFAP2A, N4BP2, ARHGAP11A, USP53, MARVELD2, ZDHHC2, PKP3, C8orf33, PRUNE2, TMEM184B, NOPCHAP1, CDC6, MIB1, RBBP8, CCDC117, FMNL1, RASSF4, HAUS2, PTK7, TBC1D3, VMA12, TIMM8A, CALM2, MINK1, NEDD8-MDP1, NARS2, GCFC2, NOP16, TBCD, SSH2, ARMH4, HMGB3, SSH3, ERLIN2, TMEM238, MALT1, MANF, TXNRD1, LFNG, ZWINT, SRRM1, DAB2IP, CRY2, CENPE, CALY, ESRP1, SLFN14, BMF, ADAP1, POLR2A, KIF18B, FAIM, MEX3D, HMGXB3, EXOC6, ARHGEF17, KNTC1, ISG20, GALNT6, SURF1, LBH, CCT7, ASCC1, RDH14, HOXB7, STAM, MRPL51, KMT5C, NDUFB3, KLF9, HNRNPR, IL17A, BTN2A2, NAPA, ARHGEF37, CACNA1H, ZCCHC24, VASH1, ATP5IF1, TMA16, ZFP62, ZC3H12D, WDR70, KIF21B, CD3D, RCN2, OSBPL7, SLC24A3, PPAT, MEA1, GPR101, FOXM1, UBE2L6, ING4, WDPCP, DDN, RAD17, PIGV, GTSE1, BRAT1, EPHB3, TBKBP1, HIP1R, TCEAL3, PLEKHA6, DTD1, HLA-G, FOSB, PIK3CG, CCDC85C, ZMAT2, MAN1A1, ARID2, PTPN14, POLR3GL, PLD2, MDFIC, CENPF, HAX1, SERF1B, ARMCX5-GPRASP2, NPIPB5, PLK1, ARF3, PSMB8, PEG10, MYBL2, SLA2, RNF157, CEP76, ZNF10, POU6F2, ENOX2, IGFBP5, LAMA5, MRPL53, ZNF677, ELF5, RPN2, MC1R, RPL35A, ARRDC3, CWC27, NLRP2, HPGD, PRDM2, BACC1, RPL17, HHAT, GINS1, TRPS1, JAM3, ARMC1, RPS14, PTPRU, PDCD5, SLC19A2, LRP11, CFAP97, ERP29, PLPPR3, PPM1B, AP2B1, COX7A2, MINDY2, DUS4L, COX6A1, CCNQ, CLASP1, RAB13, BYSL, NBAS, RASA1, RBM10, MAGOH, CCT6B, PROM2, RPS21, PRDM11, CDK5R1, ARAP1, CSNK1D, PSMA4, RPS27A, CCDC32, ITIH4, DDX10, ZNF135, TICRR, MYH7B, LYPLAL1, HDAC5, TENM3, MPHOSPH6, RCSD1, ATP5PD, THEM5, NOL7, HNRNPA1L3, FAM131A, ARPC5, POLE4, NOTCH3, PDE4A, LMBR1L, GABBR1, TNFSF8, CDK1, SBNO2, DENR, ESM1, CFAP91, IKZF3, CXCR6, SLC9A2, ST13, MFSD1, APBA1, UBA2, LAMTOR4, PTPN4, C19orf53, LAP3, HNRNPLL, CD300A, H2AB3, RASSF2, DAG1, ODC1, HJURP, ANGPT1, SIMC1, POM121C, HELLS, CHD2, SMAP2, MYH10, KRT15, ATP6V1G1, RB1CC1, SNAPC5, DNAJC8, TBC1D16, YIPF4, LBHD1, ZNF704, PSMD14, CTPS2, ZNF223, FMNL3, ACKR5, SPDEF, CDCA2, BPNT2, PNPLA2, MAP2K7, SPCS2, VPS9D1, MYADM, HDAC9, IFI44L, SMARCA1, NTNG2, CRTAM, RAB25, ZNF449, REEP5, ABCA7, KIF1C, KLHL21, EIF3K, RRP15, E2F7, CHORDC1, NDUFAF8, TRPV3, EMC7, EGR4, MICU3, TMEM144, HIGD2A, ASPM, PNPLA7, FAM8A1, CARD10, ESCO2, CYB5D1, RRM2, CCHCR1, DDX43, PIR, MIF, SCUBE2, SNUPN, MKNK2, TTC38, HLA-DRB5, ISCU, TMEM64, RPL6, METAP1, TACC1, ABCB9, ASAP3, IL7R, MCM2, RBM17, COL12A1, MICOS10-NBL1, CHURC1, NECTIN4, EME1, MACO1, SNRPF, MYO5C, PDE1B, EIF2S3, AK6, RPS9, TFRC, CFL1, P2RX5, TOP2A, CNPY2, TM7SF2, EP300, NAPG, PLEKHM1, GOLGA8Q, GPN3, CYP2B6, CCNB3, ABRACL, DTNA, ARLN, PEBP1, SQLE, JMJD1C, ZDHHC11, DHRS7, IL18RAP, RPS6KA3, MROH8, BRCA1, FKBP11, TSPAN15, SET, KIF23, IDS, KIF20A, SNRPD3, COXFA4, RPL7L1, ZFYVE28, KLC4, RGS16, TSC1, PFDN2, CCDC86, DRAP1, GABARAPL2, CTSO, SMKR1, FMN1, LRRC2, TAF9B, ADHFE1, PFKM, SMC1B, CKAP2L, AP3S1, CDC123, SEC61G, COX17, RAB28, LSM2, KDM5B, DIAPH3, PLAC8, NUDT14, BFSP1, MAP6D1, RGPD2, SNRPD1, CAAP1, PPA1, NDUFAF2, TUSC3, BUB1, MIDEAS, ZNF831, PCDHA11, LRRC39, PTGER2, PABPC3, ZNF282, CLASRP, LPIN3, GAS7, HECTD2, EEF1A2, DCP2, ISOC1, RHBDF1, GNG11, USP35, CFAP45, ADCY6, RPL13, DUSP10, BCAM, HGSNAT

Column: 41467_2025_59308_MOESM7_ESM.xlsx-5_1_Fig_3A_Fig_S6_S9-Unnamed_15
Genes (2401): FMNL3, HOXB7, ATP6V1G1, PARP12, HPCAL4, LRRC75A, SPTAN1, BEX3, ZNF880, NECAB3, ARFGEF3, ZSWIM4, NADSYN1, TCTA, SLC35E1, FAM135A, RWDD4, SELENOH, PRR5-ARHGAP8, CCDC32, FEZ1, IKZF3, NDUFC2-KCTD14, PFKL, MGAT1, IL12RB1, RPL36, TSLIG1, RRAS2, IL1A, MTLN, BCL2, RAPGEFL1, RPS3A, MINK1, COX6B1, FOXH1, COX7C, KLRB1, NUCKS1, NCAPH2, OPRM1, CELF6, LIN54, FOXA1, GPRC5B, TMA7, ZFAND2B, LRRC45, BCOR, NDUFAF4, ANXA8, SCOC, VDAC3, NECAP2, DRICH1, RPL6, BTN3A2, APOC1, RPS6, ING4, ABCB6, RTN4IP1, XDH, CYGB, STX17, ACTR6, INHBC, SKIC8, UQCR11, TRIM2, ALDH4A1, UBL7, POLR2L, GON7, ELP6, NPIPB5, SIK3, PPP1R26, MZT2B, RPS6KA3, GZMM, DOK2, TM7SF2, FAM229A, HOPX, NDUFAF2, RNF145, CELSR3, HMG20A, HMGN1, BTF3, CDC27, ARHGDIB, JTB, HLA-DRB5, GPR171, SLC9A1, EXOC6, CDC50A, PDGFD, HSF2BP, PML, BAG3, SPAG7, SSH2, C11orf52, ANAPC10, GP1BA, BEX5, BCAP31, NTNG2, CHMP3, ADSS1, RAB11FIP5, NDUFS4, CD48, PARK7, PRRT2, C2orf76, SCAI, IGSF3, CD52, SCD5, ITGA5, PHTF2, NDUFA7, AMY2B, MYBL1, VPS11, CHURC1-FNTB, REV1, COMMD6, GUCD1, ATXN2L, ORAI2, PREP, CXCL16, NDUFS6, C3orf52, ARRDC4, RPL17-C18orf32, LPO, RGS16, GTF2F2, SURF1, ARHGEF11, MTMR10, DDX50, HGSNAT, MYCBP2, KLHL18, LSM14B, PRRC2A, NDUFA6, LLGL2, SPRED2, MEGF6, UBE2C, FKBP9, MRPL54, MAGOHB, SLC9A3, MOK, TTF2, PPA1, SH3D19, RAP1GDS1, GOLGA8O, NDUFB6, TNFRSF1A, POFUT2, COX14, DDX43, OCIAD2, SLC16A10, MLXIP, LSM8, RPL19, FUNDC2, RBM10, ARAF, PLCD1, PNPLA7, UGT2B10, TRIM28, TMEM185B, RNF157, CHPF, BTRC, TBC1D4, CYB561D2, LIX1L, ACTR2, ARL4C, TSPAN5, SLC9B1, AMN, PIGV, TMA16, TMEM52B, ACE, GLIS3, TTYH2, THEM5, PLEKHB2, RPL36AL, EXOC5, PDE6B, DUOX2, DYNC2H1, KIFC2, ARHGEF10L, AFDN, KIF4A, LY6E, WDR46, SLC31A1, RHBDF2, TENT5A, MKKS, THOC7, HMGN4, TAP1, RIPOR1, ANAPC15, CCDC91, TFR2, DRAM1, LAX1, N4BP3, NDUFB1, SRP9, RPS8, TRIOBP, RAB32, CELF2, TASP1, TSC1, EML6, SDHAF3, GPR137B, GSTO2, AKT1S1, CHMP5, TRAPPC6A, SKI, FKTN, ZCCHC24, ANKRD44, NICN1, HLA-DQA2, ALDH7A1, MCMDC2, NPEPL1, HR, ZBTB16, LONRF3, RANBP1, SMARCE1, HBA1, ERICH6, AFG2B, PSME1, OTUD3, MAGIX, SUPT3H, NR4A1, TIMM8B, NDUFA11, S100A2, NUDT17, ATP2B1, FAAH2, CNTF, HLA-G, CMTM7, ADGRE2, ASPDH, TPM3, WDPCP, RSPH3, CRYAB, RPS9, RAD54B, DNAJC24, XRCC5, LGALSL, ZNF282, ATF6, RPL26, PSMA2, SET, INPPL1, TXNDC15, OCIAD1, BACE2, IPCEF1, ARL3, CHMP4C, VPS36, MED16, DUS4L, COXFA4, ABCE1, BOLA2, PDE8A, DEK, CISD3, EFCAB14, RPS15, FAM162A, CCR9, GLB1L2, APCS, P2RY14, SCML4, RAVER1, SPINK1, GGPS1, METTL5, BABAM1, RPL27A, LRRC2, CD300C, CLN8, RALGPS1, ARSJ, ZNF428, SEC16A, OSTF1, ADGRG5, PTDSS1, ARRB2, POU2F1, ARHGEF16, CEMP1, EXOC2, ARID3A, SLC25A43, ARLN, GARRE1, TMEM176B, NAPA, MRPS33, TMEM59, MYH7B, PLAAT4, MFGE8, CIT, IQSEC2, DENND6B, HMGN3, CHORDC1, LINGO3, IKZF1, TMED3, ELOB, PRDM11, BCL9L, UAP1L1, UGGT2, IER5L, RERE, SLC25A53, CANX, CENPF, PPIA, SPATA20, KARS1, DYM, C11orf58, PSMB8, GALK1, MRPL48, TARS3, FGFR3, NDRG2, C16orf46, SRP19, SQOR, RPA1, GCLM, ISYNA1, NACAD, EWSR1, SPCS2, TET1, CEP76, SSBP1, TMPRSS2, NRL, MRPL11, TSPAN33, CACNA1I, TSSK3, SAMD12, MUSTN1, VGLL3, LSM2, STAT5A, MYO7B, ATAD1, PARVA, COL16A1, DAD1, ZNF844, SAP130, LAG3, PLD6, RNF167, SSR4, ZNF473, ZNHIT3, TOMM5, OXNAD1, CBFB, TM7SF3, SAMD14, C12orf76, GPAT3, RNGTT, NPM1, H4C6, PLXDC1, EDF1, MYH3, GOLGA8N, CDH3, ACOT9, GADD45GIP1, FAM241B, FYTTD1, NFYB, CCR5, NR1D1, SLC8B1, HLA-DMB, ZMYND15, RPS2, ASL, EEF1AKMT2, UBE2V2, SUPT6H, GOLGA8S, DDX46, PRMT2, ANTXR2, SGTA, AUH, PPID, CA5B, ITGB3BP, SCAPER, RUNX2, CXCR6, CFAP36, KLF9, GCKR, MFF, QSOX1, H2BC18, CCT7, PRDX2, INPP4B, DNAJC19, ERN1, ELK3, HHLA2, SBNO2, CFI, SRI, MINDY2, SYK, PNMA1, TDP2, NDUFA8, KLF12, GABARAPL2, FKBP10, ZNF319, PLCB1, VPS13C, CNKSR1, BMP8B, MRPS21, UGP2, IFT25, DDI2, LYNX1, DRC9, PDCD7, SMG5, ZNF713, NLGN2, DDX56, THRSP, POLR3C, MRPL33, XCR1, DOCK4, PLCL1, F8, ANKRD35, PTPRU, RRS1, LDLRAD4, PHB1, RPS23, FN3K, CHN2, PRPF40B, HDDC3, KRT6A, ORMDL1, DLL1, KLHL9, OSBPL10, PMEPA1, TMPRSS6, SCML1, GEM, TXNDC12, HPN, SMOC1, SLC1A2, POM121C, EPB41L5, NEDD8-MDP1, CAPZB, PKLR, QRICH1, AAK1, FZD1, PBRM1, ZNF165, ISG20, IDH1, COPS4, SAYSD1, TPCN2, AP4M1, PARP11, LST1, TRIM31, SH3BGRL, GPATCH3, MADD, ARHGAP21, FBP1, OXCT1, ASPH, FAM3C, ABCF1, H2AC6, CTBP1, ZFPM1, COA5, TRIM72, S1PR5, FTL, ABL1, NECTIN4, RPL35A, POGLUT3, EEIG2, PACSIN3, CPNE7, UBAC2, PDZD11, ACADM, HNRNPA1, WDR82, PFDN5, RAB27A, CTSA, MYCBP, TXNRD1, TMEM117, CENATAC, VNN1, BTLA, GIMAP1-GIMAP5, OSTM1, COQ8A, ITPKB, PADI2, STK39, PDE4DIP, ICAM2, GBGT1, NRIP1, BRD9, TOMM7, GIMAP1, CWC27, LAT2, DMAC1, TGM2, TAF1A, ARL6IP5, FXYD6-FXYD2, NUDCD1, D2HGDH, SVIP, CCT8, ZNF385A, ISOC1, FZD6, RPL36A-HNRNPH2, EGLN1, SMAD5, TMEM218, CRELD2, TTC28, S100A6, CILP2, STAT1, RAP1GAP, PITPNB, ZDHHC11, NDUFS5, EGR2, RPL37A, IL2RG, LRRC8D, FRK, RAB11A, LMNTD2, TMED10, ULK1, DVL3, SGK2, NAA16, FBRSL1, SYT8, CYFIP1, ESS2, PDE4A, BRK1, DBN1, NPIPB4, ATP5MK, IL1R1, MUL1, ERICH6B, RINL, NT5C1B-RDH14, NOP9, CMPK1, NME7, PIP4K2B, CSF2RB, SPCS1, LHFPL2, PROSER3, AIP, IER3IP1, AP5Z1, EVI5, MRNIP, RAB37, PTGS1, TMSB4X, N4BP2L2, FLNC, ZFYVE28, FPGT-TNNI3K, MOSMO, TTLL3, CIAO2B, NPIPB11, RRBP1, ATP5PF, SERPINA6, SEC61G, SNX17, TMEM14B, H2BC21, UBASH3B, PROX2, SLC5A3, CSNK1G2, HAVCR2, ASNS, SESN1, IFT122, PCDH1, TRAF3IP3, SUMO1, AK1, CDCA7L, CDK5R1, AOC2, RTN1, CCDC97, ENO1, ACBD6, MITD1, SLC29A3, BTK, POLE4, HDAC9, C1GALT1, DCAF15, GRHL2, TCEAL3, NCR3, CTNND1, CTNS, ZBED4, RPN1, MAGOH, SLPI, SSRP1, RPL7L1, RRAS, NDUFA13, PIF1, RPS19BP1, GCLC, LAMTOR4, EVPL, ZFHX2, GDI2, APRT, ZNF449, IL26, CYP4F11, FGFRL1, REXO1, TFF3, ABRACL, PUS3, PGCKA1, DYSF, SNRNP27, S100A4, ABHD14A, CNIH1, RPL31, TXNIP, RPAP3, PFN1, GIMAP7, RAC2, TRPM5, CDC42BPG, DDT, SMDT1, COMMD8, NME4, OST4, RBX1, BCL7C, ZC3H3, BICC1, SPATA24, CYB5D1, WNK2, GCNT3, VDR, TUBB3, OMA1, FCGR1A, GADD45G, CFAP91, MIDEAS, CBX6, IFITM1, RAB17, ZNF652, TRIM24, PRUNE1, RSU1, RPS4X, WDR70, PRSS8, SLC2A6, AFMID, SLCO2B1, RBL2, AP2B1, PSMD14, LSM6, CLASRP, GPALPP1, COX4I1, ANKH, SPRY1, CZIB, IL11RA, SPA17, PGM3, SPAG5, LIN52, XPA, TMEM242, GSTP1, PSMD10, PDZK1IP1, GAL3ST4, BTN2A2, ANKRD13D, DRAP1, DYNLT1, CNIH2, NUDT2, TMEM126B, TRIP4, FGFR1OP2, KLHL21, COPS5, SQSTM1, RPL32, WHRN, NSMCE2, RPRD2, SOBP, RGL3, ARFIP2, ABR, BBS7, NCF1, KCNQ5, TRIM69, KIF3B, PAK4, SYNJ2BP-COX16, NIN, RNF141, SLAMF7, TBCA, BTBD19, NOSIP, RNF44, TCEA1, HNMT, KRT80, PPP1R13L, HS3ST1, RNF115, ATG9A, ENOX2, PLGLB2, FAU, ANAPC1, TRIM26, CNBP, TMEM219, CDK14, RABGGTA, CTLA4, NAP1L2, MGAT5, DDTL, GABPA, MAP7D3, CRABP2, GNL2, PTPRG, CDC16, TMEM132A, FAM131B, SLAMF6, EIF2S2, UBLCP1, PLCD4, LSMEM1, CX3CL1, MRPL3, UBQLN4, NUGGC, CERS2, TBCD, ARAP3, RAB28, MATK, FZR1, RAC1, EPN1, SEMA4A, RPL39, KRT81, C19orf53, DENND4C, RNF152, ZFP90, SKA2, ALS2CL, WDR72, ZC3H12D, PCNX4, PPCS, ASCC1, DLG4, LMAN1, LYRM9, BCAT1, KIAA1143, RIC8A, ROBO1, KCNJ5, VBP1, PLEKHH3, CLCN6, FKBP11, ZBTB26, ANGPT2, CAAP1, ME2, TAS1R1, FAH, SRCIN1, EEPD1, ARHGAP22, YARS1, SMTNL1, RTF2, GZMA, RPS12, ADGRE1, PSMB3, NAA38, SERF1A, NCK2, DMKN, MRPL51, CHURC1, FANCA, MAP2K7, ARHGAP18, COX6C, FGFR2, NUB1, ARHGEF28, UMAD1, SCAF1, FIS1, GABRR2, DDAH1, SPSB1, MAP9, AUTS2, PCLO, TRAF7, GFOD1, MACROH2A2, TVP23C, DUSP5, C1R, TSTD1, NKG7, METTL9, GDF15, KLHDC1, SIGLEC14, SLC2A2, CDC123, FSCN1, RAB15, MAGI3, PLK3, GRK3, IL4R, SYF2, B2M, KLC4, GNLY, SERF2, CARD10, EIF3H, C1orf167, EFNB1, ISCU, MNAT1, TEDC1, SLC30A4-AS1, SERF1B, KATNAL1, COL18A1, GTF2H2C, RPS7, SRPK1, EP300, RPL17, ROR2, ENC1, CAP1, CCDC90B, ANP32E, CAMSAP3, STT3B, PTPRD, ADAMTS17, TRAT1, HCFC1, SUOX, SPATA31G1, APEX1, AGXT, SYBU, RPS3, ZNF25, PPFIA1, COPS6, GRAMD2B, PLAC9, RPL18, PHIP, FGG, MTIF3, NUCB2, SLC46A3, FAM167A, DCP2, ANKRD9, KCNQ1, ZBED3, YPEL4, TBC1D16, SNRPG, PAOX, SCAMP4, MIB1, FMNL1, GORASP1, TPCN1, SULT1C4, LRRN2, PTCH2, PTS, VAMP4, LURAP1L, MYZAP, PHF6, SAMD4B, MAGT1, GDF11, SLC67A1, TNFRSF10B, RPS20, RFFL, KCNMA1, BOLA3, MDFIC, COPRS, AMPD3, CD72, HENMT1, LRG1, TTC9C, CLIC1, LTB4R2, PRPS1, IL18RAP, CNOT7, ACADVL, CHLSN, LRRK1, ZC3H8, ACTR10, NDUFA2, GNB4, SEC16B, KLRG1, ADAT1, STRIP1, UBA2, ZSWIM8, SLCO4A1, ANG, MBOAT7, PEF1, RNF24, IQSEC1, EEF1B2, WDR37, TNF, LONRF2, OSTC, SERGEF, RPL7A, CNPY2, ZNF697, CASTOR1, CASP3, KANK2, PCSK6, PAAF1, PNPLA2, LMF2, ARAP2, TLR4, CHST12, INHBA, ANXA3, ASB6, PTK6, ARMCX5, RPL8, CD53, G6PC1, FBXO4, TMEM120B, GGCX, CCDC198, MMACHC, VPS29, DAB2IP, ALG6, SETD3, OSBPL5, CYB5R5, RPL35, OVOL1, SOX12, NAV2, OR2I1, ETV1, GSN, SMIM26, MROH8, GNA15, ATG10, NRIP2, GMPS, TLE1, ATP9A, ATP5ME, IFI16, EIF3E, BCAR3, GSR, ASPHD1, EXOC3L4, ALOX5, SUV39H2, TGFBR2, ZFHX4, LGR4, DRC4, MRPS27, TRIM4, TBC1D30, ZNF583, CCDC102A, SLC34A1, ITPRIPL1, PI4K2A, NDUFB3, RNASE4, TOMM22, TMEM115, MLLT6, MED15, SEC24A, DLG1, NDUFA5, SPHK1, NAALAD2, GAREM1, NDUFAF8, VSNL1, ZBTB17, CYB5R3, NDFIP1, CACNA1C, UBA3, ATP5PD, FBXO34, LAMA5, CMSS1, MC1R, TMED4, ZNF704, ARMC6, JAKMIP3, SRP14, EMC4, MAOB, RASSF2, CSNK1D, C4BPA, WDSUB1, SMTN, CEACAM19, HSPD1, GABPB2, ABCG1, S100PBP, MYH10, HSPA4L, COL23A1, CRK, PYHIN1, STX1B, PLPP2, ADSS2, PHLDB1, CNP, CYP2B6, TMEM184A, STUB1, HPS1, DENND1B, TNFRSF25, DHRS7, ARHGAP9, DNAJB13, ARMC1, HSF4, LILRB1, PDE1B, TRAM1, NME1-NME2, SEMA4B, MYL12B, SNX22, JMJD8, SLC66A1, KDSR, ADAM10, NCALD, PEG10, SIT1, TREH, ATP11A, CRIM1, TSR3, KLC2, ADCY6, ANKRD24, MEX3D, PTPN4, TMED2, NIBAN2, PRR22, CMC1, MYOM1, CD40LG, ZNF609, NDUFAB1, PPARD, PTPN2, KCNA3, CCDC50, TRIM16, TM2D3, RPL3, PDGFRB, ERCC6L, GPR18, CACFD1, CD160, BCAR1, RPS13, MED14, TLE3, MGAT4B, SNAI3, FBXO2, RNF144A, MUC4, RANGRF, KIAA0040, MTHFR, PDCD2, SCARF1, NCK1, PBX1, AZU1, THSD4, GABBR1, ENPP4, SMURF1, B3GNT7, PRAM1, CD2, MANF, BRD2, DENND4A, SLC49A4, WASF1, ENGASE, ARHGAP27, FGFR4, IRF7, FOXM1, RWDD1, SLC33A2, RPL34, RSRC1, TGFA, HPGD, LILRA2, CCDC6, TRPV3, FRA10AC1, PYURF, NCKAP5L, SRF, LYRM7, ICOSLG, NOL3, SLC26A3, HNRNPR, DCK, RHOC, CD3G, SLC4A10, PMFBP1, NEDD8, EPB41L1, C19orf33, PRR5, CD28, RARA, ANP32A, NCS1, ATXN7, GFM2, OSBPL7, PROSER2, SHLD1, HSD17B2, EIF2A, EMC7, NOPCHAP1, MAP1A, LBH, CTAGE6, COX5B, MRPL22, RCN2, CHKA, ZNF335, ZBTB43, SMARCD3, ZNF687, CCDC12, PROCR, GNAI1, CADPS2, PRG4, JAG1, LRP11, TASOR, ARHGAP15, ZC3H18, BMP1, PRCC, INO80D, CCDC28A, IGFBP1, CKB, RUSC2, APOC2, HAUS1, CD3E, ST6GALNAC2, RECQL, ATPSCKMT, HNRNPA1L3, PARG, ZFAND2A, EAF2, LMO2, SUMO2, SNX18, SNX32, PRKCH, RPL5, PTPRO, CHERP, FGF18, NDUFAF5, FHOD1, RAP1B, MASP2, TBC1D8, NR2F2, POLR3GL, EHD4, CCT3, C1S, TRAK2, EIF2B3, DENR, COX7A2L, GGA2, TMEM35B, LRRC46, FAIM, CTSC, CYTIP, N4BP2, ACTR3, ADAM8, HMCES, PRELID1, PTPN11, ZMAT2, MAT2A, ZNG1A, MUC12, LY86, ETV4, P2RX5, TAP2, MCM6, CKLF, TBX19, COX16, GUK1, SRRT, RPS27L, DDN, TULP2, ALG8, SF3B6, PLPPR3, CTU2, ZNF22, ALPK1, ZNG1E, ZNF135, BOLA2B, DNMBP, REPIN1, NDUFB8, WDR19, C5, MAOA, PTPN6, MAP2K3, AGAP3, MACO1, SLC30A4, LTB, KMT5B, SPTBN2, PLXNB1, ATAD3C, RABEPK, UBA52, ADHFE1, YY2, APBB3, ZFP64, RANBP3, VPS18, STXBP2, RPA3, EEF1E1, ATP5F1A, INTS9, BCCIP, TBC1D17, THNSL2, KLHL6, MRPL42, SULF2, MNT, RNF39, LPXN, DLGAP4, VPS9D1, SRXN1, SUPV3L1, PCMT1, PRSS12, TMEM259, C3orf18, DKK2, RANGAP1, LMLN, CD1C, PALS1, ZNF404, PER2, MROH1, FAM131A, ENPP5, COX17, PSMA6, CYP2C9, SMAP2, WDR91, PRUNE2, APOL3, BRAT1, GLI1, CFAP70, CD79B, LRP5, BMF, AK6, CCND3, ADCY4, PPHLN1, GOLGA6A, GZF1, ABCB9, DRC8, GOLGA8R, SUSD4, RIN2, ACOT13, LDHB, PLEKHM1, EIF2S3, ERICH5, FLCN, RPL27, SPTBN5, HMG20B, RPL13, SZT2, GALNT6, CREB5, PHLDB2, CCNG2, SHKBP1, C15orf62, ADPRH, CADM1, RGS5, PPARGC1A, MIDN, GOLGA8Q, CETN2, NHP2, PMVK, TPPP, ASAP3, MYO1E, NCF4, DTD1, GIMAP2, ZNF300, CFL1, GAS2L3, ALG5, ZBTB38, PAQR8, IL32, TMEM184B, HDAC5, CDS1, NCR3LG1, MOB3C, MBNL3, ARMC2, STARD3NL, SELENOO, NENF, GOLGA8A, COX6A1, UQCRH, RPS17, CPOX, ERG28, INTS2, AHI1, PROM2, RBFOX3, NDUFC2, RPS25, C2orf15, RDH14, AK2, CKLF-CMTM1, CCHCR1, ATP5MG, RPS5, MSH2, FXYD3, ACP1, IDH2, STRADB, PDE6D, GLO1, RASGRP3, COL4A3, PPP1R13B, ORC1, UBE2L6, LCP1, PHACTR2, BIRC6, ARHGEF6, G6PD, ZWINT, DDX39A, PPM1M, USP43, PRF1, FTCD, DDX59, SND1, RIC3, AP3S1, NF1, MTCL2, ADAMTS2, MIF, TBC1D9, FAM114A1, HDAC2, FOXP4, TSPOAP1, HLA-F, AKR1C1, ATP6V1A, CEACAM21, NRBP2, NAE1, TIMP2, ZC3H6, SEMA3C, SRRM5, TDRKH, POM121, ELOVL6, CYP4V2, CRACD, EIF3M, ATP13A4, NKD1, NR1H3, ATP5F1E, SNRPD2, RAI2, MTREX, ARHGEF39, FXN, NME2, KRT15, RASA1, SORT1, TMEM64, GGCT, HDHD2, SLC28A3, FNIP1, ASGR2, IFNLR1, PRKCD, THAP12, MAN2B1, MEIS2, RPN2, ZNF296, TNFSF13B, CHP1, DCTN3, LYAR, MIX23, MVD, ZDHHC7, MAPK8IP1, CCNG1, WASHC3, ESRP1, RHOF, VCF2, HSP90B1, ATP5IF1, MED28, ZDHHC2, AZI2, DTX2, SDF2L1, PLD2, CLCF1, SCIN, DARS1, TWSG1, RPS18, SGSM2, APC2, PTAFR, SPG7, RPL36A, SLC6A20, PLEKHH2, INTS1, C14orf119, SLFN12L, RNH1, KCNN4, NCBP2AS2, ZNF274, MTF1, SEMA6B, RPS14, CDH6, LMCD1, AKR7L, INPP4A, TSPYL5, AKR1B10, QPRT, POLR2F, GOLGA7, IFI27L2, SYNGR1, TRIT1, CTRC, PLEKHA2, RPL38, CRACR2A, DYNLT4, CLNS1A, ETS1, MNDA, SPTBN1, ITIH4, ATP8A1, CORO1B, CCDC124, TPD52, NXF1, WWC1, BATF, CABLES2, TOX2, BABAM2, ERAP1, KIF27, COBL, HIGD1A, SLC25A35, SCAF4, PKD2L1, MRPL41, KLHL7, CTSO, PEPD, SNAPC5, HIF1AN, ARB2A, SS18L2, CHD5, AMN1, BICDL2, PET100, CARD19, SAMHD1, LNPK, MST1, PRC1, HMGXB3, CENPN, PAN2, EGFR, PCBP4, AFF4, INHBE, CBX1, PRKCI, SERPINA4, ZSWIM1, ANO6, RCN3, FLI1, AGMAT, THBS3, SDCBP2, ZNF677, EPRS1, FUT8, MNMIP1, RPL14, TMCO1, FKBP4, KNTC1, NPIPB6, GET4, CALM3, CXCL13, PTPN23, ESD, POLR3D, BAIAP2L2, PNPT1, TRAPPC6B, CYP2C8, ST13, VAMP8, IFFO1, CD300LB, ZNF675, CTAGE8, RSPH1, ACOT11, DAGLB, HSD11B1L, BKGD, PIK3R3, ZC3H12C, TSHZ2, ANAPC16, UNG, ZNF746, MTSS1, RFTN1, FAM20A, NLK, DNM1, EPHA1, PJA1, FSBP, EEF1A1, CARD6, GSTZ1, SSC5D, M6PR, TIMM10, SERPINH1, GNGT2, WDR12, CDC42SE2, FAM13A, ZNF32, ZNF462, PLAC8, AKAP5, EIF3CL, RAP1A, NBAS, IL18R1, GPX3, IL7R, DNHD1, GCFC2, RNF126, KDM6B, NPM3, IL13RA1, NARS2, ATP6V0E1, CYP27A1, ANO9, LATS2, ZNF177, HSPB1, KRCC1, SH3RF2, TOM1, WIPI2, SH2D4A, COL9A2, CSRP1, PLEC, EEF1D, CDC42EP1, EME1, HNRNPA3, RPL11, POU2F2, ATXN10, GGT1, SNAPIN, MTSS2, NPIPB3, SLC8A1, PKP4, SETD1B, CTNNBL1, NAV1, ABHD14B, SRD5A1, HMOX2, ZDHHC18, CPA3, SCNN1A, C2CD4D, GALK2, KLHL17, POMT2, PPIB, RTCA, PLG, PDXK, ARPC3, RPL10A, PYGM, IFNGR1, SKAP1, NUDT5, ZNF831, CRB3, NFIB, CLDN23, GTF2A2, TF, EIF3I, SLC25A44, REPS2, FUT3, LLPH, RHBDF1, MICU3, RPS27A, KATNIP, MAP1S, DCBLD2, SNRPF, VLDLR, CXCL10, NUDT1, TIMM8A, TPSB2, TMEM87B, ARMCX5-GPRASP2, HIP1R, PRSS3, MAN1A1, TMEM51, SNTB2, PIP5KL1, DNAJC10, C17orf75, USP35, CIITA, RPL15, SHF, ZSCAN18, TERF2IP, CYB561, BNC2, DDX10, ZBED11, HERC3, TMEM101, ARAP1, EVI2A, RSPH4A, SLC22A17, FAR2, MALT1, NACA, ARL6IP4, RPL4, MED4, SUN1, NOTCH1, EIF3K, EDC4, RAB9A, PTGER2, HCST, AFF3, CCT6B, PRKCG, TAF9, LRTOMT, DZIP1L, TACC1, CXADR, RNF168, DEMA1, BMP8A, BCO2, CD244, VMA12, MRPS28, SNRPD3, GALNT1, LRRC75B, TSPAN15, ZNF608, ATP5MJ, FARS2, ZNF142, RPL37, GIMAP8, EXO1, PINLYP, RCBTB2, RASIP1, PTPN3, RPS27, CD226, FAM89A, DEPDC7, SLC27A2, MYL12A, TOP1MT, COG6, TCF7L2, IL3RA, YES1, TUBB4A, DAP3, RASGRF2, RPE, SOD1, TMEM243, PTPRH, CCDC51, TMEM43, NDOR1, HGS, CALML4, NID2, RGPD1, AAGAB, HNF4A, ARPC1B, STX8, TNFSF8, AK4, NDUFB7, MBD2, SREBF1, PPCDC, TTC3, MTM1, KCNK6, ZFP62, CCDC25, KLF16, CCDC9B, RPS29, ALAD, CDCP1, PPM1B, ZNF235, PNRC2, CARD16, COXFA4L3, CETN3, SEC61B, GALNT8, SOCS6, MAFG, ACIN1, PTPRCAP, IYD, FAM32A, STX1A, GPR19, GNA11, DSN1, TSPAN17, RALGDS, GRB10, SAV1, RPS21, GAA, TMSB10, ZNF223, TPST2, UNC5B, TNFRSF11A, ZNF181, EIF3L, FKBP5, ARF3, CA11, IFTAP, MYOF, RPA2, TOGARAM2, DSC2, FBRS, GMFG, BAIAP2, CEP290, LMTK2, MYEF2, APBA1, FLYWCH1, IMPA2, TUBA1C, TAPBPL, SMKR1, NEU1, YIPF4, PLS3, CASP1, PECAM1, DLAT, PFDN2, CALY, DMXL2, METAP1, MAFK, FBL, PALD1, ANKRD50, ADCY3, ZDHHC11B, MEA1, RPF2, TET2, PDE9A, BST2, SLC9A8, MEF2C, TMEM201, JMJD7-PLA2G4B, RPS11, PEX2, WDFY3, ERN2, GID8, PLA2G4B, ZFP36L1, LILRA6, SLC30A10, RPS15A, SLC22A7, C18orf54, PGM2L1, ERP29, HIKESHI, IDUA, ZFP37, DTD2, SIN3B, PROC, OLA1, TST, XRCC6, PLK2, DAPK1, BCAP29, ADSL, ZNF432, RPL23A, PRKDC, TSC22D2, SDR42E1, OVGP1, PILRA, ANKRD27, PRDM4, ECE1, CFDP1, CDHR5, NR1I2, FTSJ1, ATP6V0E2, EMC2, COX7A2, ABCD2, RPL29, TMEFF1, HAX1, STUM, WSB1, ZNRF1, SH2D3A, POU6F1, ABCF3, RPL30, MAP2, BCAS1, ABO, ITGA2, RPL22, ARMC5, PDS5A, CIAO2A, LRPPRC, WDR62, PEX7, CRTAM, KHSRP, SRRM2, TMED9, LMO4, ATIC, SNU13, DAPK2, PPP1R7, RNF166, ZRSR2, BACC1, SLC16A3, COL1A1, DNAJC15, RPL23, ARHGEF17, NXPH4, PEAK3, ITIH1, TRABD, NLRP1, GPATCH2L, DNALI1, SFXN1, LIG1, TRIR, ADAP1, SAP30, CCDC167, MRPS10, C8orf33, GTF2E2, HVCN1, DDIT4, MMP7, CCL4L2, NPIPB15, CHMP6, RRAD, PSMA4, MPRIP, ARHGAP24, SUDS3, SLA, MAP3K2, CCDC170, KCTD6, PSD3, PTAR1, NSA2, USP34, NEIL1, MPHOSPH6, FAM8A1, GNL1, USH1C, KDM5B, DENND3, SMIM11, EFCAB11, COX15, NBEAL1, EPHB1, SSH3, MRO, KCNA6, GPR174, DNAJC8, SH2D1A, SLC6A6, WNT10B, TACC3, EPS8L1, NAPG, SLC45A4, LFNG, RHPN2, PLXND1, BRF2, ARPIN, MEFV, SOWAHC, RPL24, CD3D, PIP4K2A, SH3BP4, BRD4, CIDEB, RPL21, AGA, ARMH4, ACYP1, ANKRD13A, MYO1C, CCNQ, HMBOX1, STMN3, APCDD1, EOMES, COMMD10, RPSA, FHDC1, SLC50A1, CHMP4A, SMC4, PSMB10, GPN3, SPATA32, EBAG9, KNG1, RPS10-NUDT3, GATAD1, AIFM3, SERPINA5, TBL3, SMIM13, NHERF4, HELZ, ATPAF1, ITM2C, VASN, DENND2D, HLA-DOA, PLCL2, BTF3L4, TXNL4A, TRIM22, RUNDC1, CCDC141, TP53INP1, CPEB2, IFT20, GPATCH4, NUDT14, LZTFL1, PSD, ZNF782, ICE2, PSMB9, TSC22D1, NEBL, SP140, SLC6A8, ITGB5, GIMAP4, ZNF43, PIK3CG, RPLP2, ALOX5AP, YPEL1, VRK2, SLC25A13, SIGLEC8, STN1, KCTD21, HID1, CDC26, STAP1, STAM, MMP2, ABCB4, EVL, CTPS2, UQCRB, CERS6, TASL, TCP1, RFLNB, PRDM1, KDM7A, RPL13A, RPL7, SACK1D, TIMM9, PSMD5, KIDINS220, C1orf116, PIN1, UXT, TTC21A, IL23R, LPIN3, RPS19, PLEKHG6, RFX1, SIL1, AVPR2, RPS10, ANKLE2, CAPN6, EREG, KIF1C, GIMAP5, ZNF703, ANXA6, RPS24, TYW1B, FAM114A2, FRAS1, CTAGE4, RGPD2, UNC5CL, MGAT4A, PSME2, CCR4, LY75, RCSD1, PTPN21, SGSH, EIF4EBP1, CCDC107, RPL12, EMC1, ATXN7L1, PDCD5, LMBR1L, RAB3GAP1, AKAP17A, COL7A1, ST3GAL3, RBM19, CS, TNFRSF21, ARPC5, METTL6, EIF4E3, SNRPD1, EEF1G, NDST2
